Paper: PMC11183172
Source: Rummagene, which extracts columns of genes from supplementary tables. Genes are given as human symbols even where the study used another organism, and not in the table's order.

Column: IMT2-3-e190-s002.xlsx-TableS1-Table_S1_Spearman_correlation_coefficient_of_cuproptosis-related_genes; IMT2-3-e190-s002.xlsx-Fig1D-Gene; IMT2-3-e190-s002.xlsx-Fig1E-Unnamed_0; IMT2-3-e190-s002.xlsx-Fig1F-Unnamed_0; IMT2-3-e190-s002.xlsx-Fig2A-Unnamed_0; and 1 more
Genes (16): ATP7A, ATP7B, CDKN2A, DBT, DLAT, DLD, DLST, FDX1, GCSH, GLS, LIAS, LIPT1, MTF1, PDHA1, PDHB, SLC31A1

Column: IMT2-3-e190-s002.xlsx-TableS5-Table_S5_The_gene_annotation_of_cuproptosis_related_genes
Genes (15): ATP7A, ATP7B, CDKN2A, DBT, DLAT, DLD, DLST, FDX1, GLS, LIAS, LIPT1, MTF1, PDHA1, PDHB, SLC31A1

Column: IMT2-3-e190-s002.xlsx-Fig1A-ATP7A
Genes (15): ATP7B, CDKN2A, DBT, DLAT, DLD, DLST, FDX1, GCSH, GLS, LIAS, LIPT1, MTF1, PDHA1, PDHB, SLC31A1

Column: IMT2-3-e190-s002.xlsx-Fig1B-Hugo_Symbol
Genes (15): ATP7A, ATP7B, CDKN2A, DBT, DLAT, DLD, DLST, FDX1, GCSH, GLS, LIAS, LIPT1, MTF1, PDHB, SLC31A1

Column: IMT2-3-e190-s002.xlsx-Fig3C-Unnamed_0; IMT2-3-e190-s002.xlsx-Fig5A-Hugo_Symbol
Genes (28): ABCA10, APC, ARID1A, BCOR, BNC2, CDH1, CNGA4, COL11A1, CTNNB1, ERBB2, ERBB3, EYA4, KRAS, MACF1, MUC6, PIK3CA, PLB1, PTEN, PTPN23, PTPRC, RASA1, RHOA, RNF43, SMAD2, SMAD4, SOHLH2, TENT5D, TP53
